Paper: PMC8976408
Source: Rummagene, which extracts columns of genes from supplementary tables. Genes are given as human symbols even where the study used another organism, and not in the table's order.

Column: 12943_2022_1570_MOESM1_ESM.docx-0-Gene
Caption: analysed using the2-△△Ct method. The primers used in this study are shown in Table S**10**  Additional file 1
Genes (18): TBC1D31, GLS, FCHO2, MCTP2, APPL1, XPO1, CHD9, TBCD, RANBP9, CLASP1, VPS37C, TRAPPC6B, MBOAT2, KRT15, PTGR1, TAS2R14, MTCL1, BPTF

Column: 12943_2022_1570_MOESM1_ESM.docx-1-Gene
Caption: analysed using the2-△△Ct method. The primers used in this study are shown in Table S**10**  Additional file 1
Genes (7): XPO1, MTCL1, CHD9, APPL1, TRAPPC6B, VPS37C, FCHO2

Column: 12943_2022_1570_MOESM1_ESM.docx-4-Up-regulated_circRNA
Caption: analysed using the2-△△Ct method. The primers used in this study are shown in Table S**10**  Additional file 1
Genes (7): TBCD, CLASP1, TBC1D31, XPO1, BPTF, GLS, MTCL1

Column: 12943_2022_1570_MOESM1_ESM.docx-4-Down-regulated_circRNA
Caption: analysed using the2-△△Ct method. The primers used in this study are shown in Table S**10**  Additional file 1
Genes (10): CHD9, MCTP2, TAS2R14, APPL1, FCHO2, TRAPPC6B, KRT15, PTGR1, RANBP9, MBOAT2

Column: 12943_2022_1570_MOESM1_ESM.docx-6-Gene
Caption: analysed using the2-△△Ct method. The primers used in this study are shown in Table S**10**  Additional file 1
Genes (29): MARCKSL1, ZNF24, RPN1, TAF15, UBAP2L, PPP1R18, IWS1, THRAP3, MRPS14, MYL3, ATP5PD, TOX3, CSTF2, RPL26L1, CAVIN3, FABP5, MATR3, SLX9, ATP5F1B, ADK, CBX8, XTBD1, VIRMA, ILF3, C1QBP, FAT3, TOP1, MRPL57, CDKN2AIP
